Paper: PMC6137984
Source: Rummagene, which extracts columns of genes from supplementary tables. Genes are given as human symbols even where the study used another organism, and not in the table's order.

Column: ery266_suppl_supplementary_tables.xlsx-Table_S9-Supplementary_Table_9_Microarray_based-expression_data_for_Arabidopsis_PEX_genes_under_ABA_treatment_GSE65739
Caption: Assembly Protein AP50 (CAP50: Pp3c27_2250V3.1) genes as internal controls. Primer pairs are listed in **Supplementary Table S1**  Click here for additional data file
Genes (12): PEX1, PEX10, PEX12, PEX13, PEX14, PEX16, PEX19, PEX2, PEX3, PEX5, PEX6, PEX7

Column: ery266_suppl_supplementary_tables.xlsx-Table_S9-Unnamed_1
Caption: Assembly Protein AP50 (CAP50: Pp3c27_2250V3.1) genes as internal controls. Primer pairs are listed in **Supplementary Table S1**  Click here for additional data file
Genes (12): PEX1, PEX10, PEX11A, PEX11B, PEX12, PEX13, PEX14, PEX16, PEX2, PEX5, PEX6, PEX7

Column: ery266_suppl_supplementary_tables.xlsx-Sheet12-Supplementary_Table_12_Microarray_based-expression_data_for_wheat_PEX_genes_under_drought_GSE30436
Caption: Assembly Protein AP50 (CAP50: Pp3c27_2250V3.1) genes as internal controls. Primer pairs are listed in **Supplementary Table S1**  Click here for additional data file
Genes (11): PEX1, PEX10, PEX11A, PEX12, PEX13, PEX14, PEX16, PEX2, PEX3, PEX5, PEX6
